Source: Rummagene, which extracts columns of genes from supplementary tables. Genes are given as human symbols even where the study used another organism, and not in the table's order.

Genes (12): ADGRE2, ANGPT2, CD6, CSF3, CXCL10, ENAH, ENPP7, ERBB3, HS1BP3, HSD11B1, IL17RB, TFF2
Column: NIHMS2003754-supplement-MMC3.xlsx-Supplementary_Table_5-Supplementary_Table_5_Biological_function_of_the_12_inflammatory_markers_associated_with_acamprosate_treatment_response

Paper: PMC11269006
